Paper: PMC4323892
Gene lists read by software from the paper's tables and supplementary files (Rummagene). Names were converted to human gene symbols, whatever the organism studied; row order is not kept.

Column: v1.xml-Table_2-For_RT-PCR
Genes (11): SOX2, NANOG, KRT8, MSX1, GAPDH, SMN1, KLF4, POU5F1, MAP2, PAX6, LIN28A
